Paper: PMC10763953
Gene lists read by software from the paper's tables and supplementary files (Rummagene). Names were converted to human gene symbols, whatever the organism studied; row order is not kept.

Column: pone.0294842.s002.xlsx-SUPP_Table_2-Supplemental_Table_2_Tamura-Nei_genetic_distance_between_low-_and_high-altitude_populations_of_the_three_Andean_duck_species; pone.0294842.s003.xlsx-SUPP_Table_3-Supplemental_Table_3_Significant_FST_values_in_the_mitochondrial_genome_of_Speckled_Teal
Caption: regions, corresponding to approximately an order of magnitude deeper genetic divergence (Fig 4 and **S2 Table**)  Tamura-Nei genetic distance between low- and high-altitude populations of the three Andean duck species.(XLSX)  Click here for additional data file
Genes (12): MT-ATP6, MT-ATP8, MT-CO1, MT-CO2, MT-CO3, MT-ND1, MT-ND2, MT-ND3, MT-ND4, MT-ND4L, MT-ND5, MT-ND6

Column: pone.0294842.s004.xlsx-SUPP_Table_4-Unnamed_1
Caption: FUBAR showed extensive evidence of purifying selection in all three species across all genes (**S4 Table**)  Significant instances of selection (P > 0.9) across sites using FUBAR (Fast, Unconstrained Bayesian AppRoximation) for each of the three species: Cinnamon Teal (CT), Speckled Teal (ST), Yellow Billed Pintail (YBP). Prob [P] is the posterior probability.(XLSX)  Click here for additional data file
Genes (12): MT-ATP6, MT-ATP8, MT-CO1, MT-CO2, MT-CO3, MT-CYB, MT-ND1, MT-ND2, MT-ND4, MT-ND4L, MT-ND5, MT-ND6

Column: pone.0294842.s005.xlsx-SUPP_Table_5-Supplemental_Table_5_Tajima_s_D_statistics_calculated_in_MEGA_for_mitochondrial_gene_regions_of_three_Andean_duck_species
Caption: populations across species had significantly negative Tajima’s D estimates (Figs 5 and 6 and **S5**)  Tajima’s D statistics calculated in MEGA for mitochondrial gene regions of three Andean duck species.(XLSX)  Click here for additional data file
Genes (13): MT-ATP6, MT-ATP8, MT-CO1, MT-CO2, MT-CO3, MT-CYB, MT-ND1, MT-ND2, MT-ND3, MT-ND4, MT-ND4L, MT-ND5, MT-ND6
